Paper: PMC4667643
Gene lists read by software from the paper's tables and supplementary files (Rummagene). Names were converted to human gene symbols, whatever the organism studied; row order is not kept.

Column: ncomms9718-s2.xlsx-Recessive_potential_compoun_het-gene_symbol
Caption: Supplementary Data 1Whole genome sequencing of kindred 1, prioritized SNV and indel
Genes (13): PKD1L1, FBRSL1, HOXD3, RNASE6, APP, ZNF385A, LRSAM1, UTRN, TCERG1L, RP1L1, TRIOBP, MYBPC3, KIAA1671

Column: ncomms9718-s2.xlsx-Dominant-gene_symbol
Caption: Supplementary Data 1Whole genome sequencing of kindred 1, prioritized SNV and indel
Genes (30): MSH2, NCSTN, APP, MAD1L1, KLHL3, CCM2, RP1L1, GUCY2D, NEXN, GSN, HTT, RHBDF2, SPARC, BEAN1, RHO, ABL1, RNF139, EP300, PMS2, EGFR, MEFV, TMEM127, MYBPC3, COL1A2, MCC, LRSAM1, TTN, PLEC, LHX4, APC

Column: ncomms9718-s2.xlsx-Secondary_Findings-gene_symbol
Caption: Supplementary Data 1Whole genome sequencing of kindred 1, prioritized SNV and indel
Genes (53): RP1L1, NPHS2, CYP2B6, TERT, NOD2, MLYCD, SDHD, CD2AP, SLC6A2, STXBP2, SMIM1, LAMA3, LEP, SERPINA1, CDH1, MSH2, ABO, SLC7A9, DYNC2H1, GJB2, CDKN2A, HSD11B2, SACS, BTD, DSG4, ATP13A2, RPS19, VPS13A, MPL, DYSF, LEPR, CCM2, NHERF1, NPC1L1, CCDC40, TRIOBP, PKD1, FRAS1, BBS9, LHX4, CYP2C19, LIPA, POLE, FANCA, APC, MC1R, ROBO2, GUCY2D, MYBPC3, MTRR, CFH, ADAMTS13, EIF4G1

Column: ncomms9718-s5.xlsx-RNAseq_Statistics-symbol
Caption: Supplementary Data 4RNA-seq gene expression and splicing statistics for minor intron genes (based on cufflinks, DESeq, edgeR, iReckon, vast-tools)
Genes (716): SPTSSA, DNAH3, RSF1, C19orf44, MCMBP, ANKRD13A, CNEP1R1, ATG4C, MSANTD3-TMEFF1, ARIH2, KATNA1, SMYD3, ICE1, BAZ2B, TCTN3, CCDC191, GPHRB, KCTD9, SMC3, PIGN, TAP2, ANGEL1, UFD1, PLCB4, NUP205, INSIG2, MLST8, AGBL4, RINT1, ALG12, RBM8A, RAPGEFL1, CDC50A, NLK, PROX1, NUP160, BTBD1, AP4M1, SLC30A5, ABCA5, CNIH4, CAPN3, MLXIP, CD46, NAPG, ZDHHC5, MUC19, CTR9, PPP2R2C, CLCN7, GARNL3, EED, SLC12A7, NCBP2, XPO7, SPO11, PCTP, NEDD1, SCN2A, ASCC2, IGF1R, KIFAP3, RHBDD2, DIAPH3, CACNA1C, DDX18, TEPSIN, VASH1, KIF6, CPLANE2, ANK3, CCNK, GPR143, POLA2, KCNAB2, OCRL, HADH, PSMC4, CNTD1, GALNT8, TMEM181, SCN3A, PPP2R2D, EIF2B4, MYO7A, WDR11, MATN1, PEX16, PARP12, CACNA1A, PCYT2, IP6K3, SLF2, SPEG, DMC1, PFDN5, NR2C2AP, TSPAN13, CACNA1S, SFI1, ZDHHC13, CRNKL1, CSMD3, ZDHHC14, PIM2, CYBA, SLC44A5, SLC12A5, ATXN10, DCAF4, SMPD4, MATN3, YTHDC1, NAA15, AP4S1, NELL2, SMS, VPS52, IL17RD, KANSL2, RNF123, MPHOSPH9, HNRNPM, LSG1, EFHC2, TUT4, FAM194C, CUL1, TMEM41B, TRAIP, DRAM2, RABL2B, COA3, CAPN2, AHCTF1, PRIM1, PIGB, ATL1, UTY, ATP6V1A, SMC5, CDC45, CHD9, BAZ1B, DONSON, BRAF, HARS1, USP10, SUDS3, MATN2, BTAF1, HAL, DIAPH2, CCNT2, UBE2H, PPME1, UGT3A1, SLC66A1, TMEM87B, VASH2, CACNA2D2, TGS1, XDH, CDIN1, HERC6, LRGUK, VPS16, ADAT2, AP4E1, DRC3, UBR3, NEDD4, PARN, ZFC3H1, HNRNPLL, DNAH8, ZDHHC1, RAB6A, PLCD1, GFUS, ABHD18, ODR4, TOP6BL, RNF121, STX6, ESF1, CACNA2D3, DOCK5, SLC25A30, TBCE, LSM8, BZW2, ACR, MTG1, ALG8, MYH10, ZC3HC1, ZDHHC16, PDPK1, DRAM1, DZIP3, SMAP1, GAK, SLC35B4, LRRIQ1, CCNT1, CACNA2D1, DACT1, SBNO1, RASGRP2, PDE6D, ZDHHC18, USP53, VAC14, TMEM150A, COL6A5, RPS7, GBP6, VPS25, INTS4, DDB1, POLR2K, NUP155, TRAPPC9, DRAP1, SCN10A, MED14, GRIK2, FIG4, POLR3H, IPO11, KRTCAP2, CAPN11, TMEM80, MAJIN, NOL11, MAEA, RGS6, TMEM33, VBP1, DRG2, CCAR1, POLE2, HTT, OXCT1, GOLGA7, DNAAF9, TNPO3, SPAG17, ARMH1, CACNA1G, GMFG, MAPK1, GPAA1, RFX5, SCN8A, SCN5A, PLA2G4A, SETD1A, TMEM161A, BRMS1L, ALG6, IFT122, SPC24, PLCB2, IP6K1, CATSPER1, TAPT1, TSPY10, SBNO2, MYH3, MYSM1, LMBR1, ACSS2, TUSC3, FCHO1, IPO5, E2F3, SRP72, DERL3, CATSPERT, CTAG2, MED23, HIP1R, CLSPN, ZDHHC11, RALGAPA2, HSBP1L1, SSR3, MAGT1, LLGL2, C2CD3, ACTR10, CSMD1, COL24A1, PPP2R2A, BRWD1, FKBP3, INO80D, CAMKMT, SRPK3, CRTC3, CACNA1E, TMPO, EDC4, LLGL1, TSPAN31, TNC, NAA16, MYEF2, XRCC5, MAPK14, CHAF1B, SLC6A12, RPL4, E2F2, RPS6KA5, ZDHHC8, ARMC9, DIAPH1, DDX54, TAF7L, MYH11, EXOSC1, VPS13D, TRAPPC11, MKLN1, WDR41, USP2, PCNX3, E2F1, EIF3I, EXOSC2, IFT88, RANBP17, TCTN1, RABL2A, THOC2, DOCK3, MAPK8, CACNA1D, PCNX1, BRMS1, PLCB1, MAPK13, CUEDC1, FHIT, ZDHHC17, WDR91, MYCBP, DISC1, DAP3, ORC3, ITPR2, PUS10, INSIG1, MAP4K4, CRAMP1, STARD4, RNPC3, FAM135A, GBP5, E2F4, CDK5, PTDSS1, MAPK12, TXNRD2, DOCK1, XPO4, CEP164, WDFY2, TMEM107, ATP2C1, TSPY3, TRAPPC10, C14orf93, STXBP5L, FASTKD1, QPCT, CUL4B, TTN, LAD1, MEX3D, HECTD2, NAA20, ATG9A, LSM5, GPN2, MYH14, GTF2H3, AP2A2, IPO9, MATN4, CACNA1F, ANTXR2, SPCS3, NUP107, CRYZL1, RALGAPA1, UBA3, MSH3, OBSCN, HARS2, MAPK11, NAT10, SCN4A, CIP2A, ARL16, RAB41, USO1, AOX1, VPS35, STXBP5, DCTN6, TRAPPC2L, GOLGA7B, RTTN, AP1M1, SELENOM, CEP192, SGIP1, TSPY8, CNST, CCDC28A, CTNNBL1, LRRC49, PEX5L, PYROXD1, SLC8B1, RFC5, TAF2, TCEA2, PHB2, EXOSC9, VPS35L, DCP2, ARPC5L, ZC3H6, IPO4, ETFDH, SMARCE1, ERICH6, SLC9A6, CAPN13, RASSF6, RAPGEF4, SRP68, CFAP69, MYO7B, PARP1, SUSD1, RAF1, TPP2, POLR1E, DCAF1, C17orf75, RNF220, CDH12, IREB2, DCHS1, ARPC5, MINDY4, NUP210L, RMC1, LAMB4, STX10, LAGE3, ZDHHC9, RELCH, UPF1, LZTR1, ARL2, HIP1, CLCN6, GOSR1, RMP64, USP19, NCBP1, CCDC112, IP6K2, POLR3C, CFAP46, NOXRED1, SPAG16, BRCC3, C5orf34, SSR2, COPS4, GATD3, ACTL6A, EML2, WDR27, TSPY4, DCTN3, CAPN1, OTUD4, SRPK2, FCHO2, CFAP44, FAM227A, SLC44A4, CCPG1, GRID2IP, RAPGEF5, EML1, CATSPER2, CCDC134, RAB6B, CACNA1H, MAU2, RABGGTA, RNF175, TXNDC15, TNPO1, CHD4, UGT3A2, RBP7, FRA10AC1, USP14, SUCLG2, MBD4, SPCS2, TTC23L, TMEM67, GCLC, ALG3, GPHRA, MYO1E, MORC3, PSME3IP1, KCMF1, ANKZF1, BRF1, EXO1, THSD7A, TBC1D32, CEP41, GBP1, CUL2, TMEM231, SYT16, TRAPPC8, PHYH, PCNX2, UBL5, PPP2R2B, SLC25A14, SLC12A4, TNPO2, MCTS1, ATG2B, ZPR1, ZNF207, PPP5C, FAM227B, SPG11, TM9SF1, MAPK10, SLC9A9, SMG5, AP1M2, SLC9A8, PDCD11, CSNK1G1, ESRP1, ITPR1, POLR2E, AIRIM, CAPN9, SLC25A20, NSMCE4A, RASGRP1, RPF1, GPATCH1, AHSA1, SLC20A1, TANGO2, BABAM1, DYNC1LI2, CEP126, VEZT, PPIL4, CAPNS1, PRMT1, CCDC28B, CHD1L, DOCK2, EIF4G3, TTC23, PPP6C, DYNC1LI1, MAPK9, IL1RAPL1, ELOF1, CEP78, DERL1, SLC35E3, ATG3, CHD3, ZC3H4, GAR1, DERL2, RPP30, ASZ1, GBP3, TCEA1, TBCK, CRTC1, CGRRF1, HSBP1, RAPGEF3, NAIP, COG6, MORC4, BROX, CUL4A, CAPN14, HMBS, GBP4, RCL1, TMEM258, ORC2, FRYL, BMP1, E2F5, ACTL6B, EML3, MTBP, SACM1L, MTIF2, PTEN, IFT74, INPP5B, CHD5, CCDC144A, NUP210, SNRPE, TEDC2, HPS1, MON2, HFM1, SRI, MED12L, PLCH2, XPO5, PAXIP1, USP21, NAA60, SAMD3, ZC3H11D, ERCC4, SLC9A7, TSPYL2, VPS11, TMEM161B, TMEM150B, C18orf63, LSM12, TAF1C, WDFY1, UBXN4, GBP2, PLCB3, BIVM-ERCC5, EIF3K, IK, BMAL2, TMEM150C, SCN9A, STK11, SCN7A, KIAA1328, TCP1, GPN1, E2F6, SLC12A6, CACNA1B, LMBR1L, TMEM44, AP2A1, MLXIPL, LRMDA, ZCCHC8, KATNIP, EXOSC5, ERCC5, CEP170B, MBTPS2, PLCD3, EML4, PDK4, HDHD5, GMFB, ZMAT3, MYH9, SMYD2, STX8, SLC66A3, INTS8, INTS10, CACNA1I, TSPY1, RASGRP3, SRPK1, GBP7, SEC22C, CAPN8, PLEKHG7, TSPY2, C14orf132, SMAP2, WLS, SETD1B, MROH1, APPBP2, CCDC43

Column: ncomms9718.nxml--Gene
Caption: were ALG12, XRCC5 and SMC3. Their expression changes in Roifman Syndrome are summarized in **Table 3**  Prioritized genes whose splicing alteration contributes to Roifman SyndromeALG12XRCC5SMC3SLC9A9WDFY1ZCCHC8EXOSC1EXOSC5
Genes (8): EXOSC1, ALG12, EXOSC5, SLC9A9, SMC3, ZCCHC8, WDFY1, XRCC5

Column: ncomms9718-s6.xlsx-Main-Symbol
Caption: Supplementary Data 5Phenotype and functional annotations for minor intron genes with at least two out of three RNAseq methods (edgeR + vast-tools, cufflinks, iReckon) detecting minor intron retention and decreased expression of correctly spliced isoforms
Genes (83): ZDHHC5, FCHO1, ZDHHC18, GBP3, RASGRP2, LZTR1, DDX18, GPAA1, PCTP, ZCCHC8, SMC3, WDR91, DCTN3, RAF1, MAU2, C17orf75, NR2C2AP, RNPC3, AP2A1, SRP68, POLR3C, E2F4, DOCK2, USO1, PPP2R2A, SLC12A6, CHD1L, ATG9A, GAK, THOC2, CDC50A, GOSR1, TMEM150B, RHBDD2, NAA60, EXOSC5, MAPK1, RAB6A, WDFY1, DNAAF9, EDC4, CCNK, RPP30, DDB1, TSPYL2, NCBP2, XRCC5, CAPN3, IP6K1, CEP164, USP21, GATD3, SUDS3, USP14, PARP1, CACNA2D3, SETD1A, CHD3, SLC9A9, PPP5C, PHB2, HPS1, MED23, PCYT2, PLCB3, SACM1L, NUP205, MCTS1, ALG12, HTT, XPO5, SLC12A7, MYH9, SMAP2, LMBR1L, LSG1, STX6, ACTR10, SSR3, TMEM80, MLXIP, UBXN4, EXOSC1

Column: ncomms9718-s4.xlsx-WGS_Kindred1_SV_NotinRefCtrl_Ge-DisruptedGenes
Caption: Supplementary Data 3Whole genome sequencing of kindred 1, annotated and prioritized structural variants (overlapping at least one gene and not found in the Complete genomics diversity panel)
Genes (31): MATR3, UNKL, LMF1, CCDC170, RABL6, RTN4RL1, HYDIN, TNK2, FARS2, PLCXD1, TPRX1, KNDC1, MDGA2, MAD1L1, JAKMIP1, ROBO2, UBAP2, PLCB1, CACNA2D3, KIF13A, ZSCAN21, PTPRO, ETF1, GRIN3A, TPD52, NDST4, HEPACAM2, FAM20C, COL25A1, PPFIA2, BMP6
